Source: Rummagene, which extracts columns of genes from supplementary tables. Genes are given as human symbols even where the study used another organism, and not in the table's order.

Genes (5): CDC42EP2 DPF2 MAP3K11 SIPA1 ZNRD2
Column: v1.xml-Table_5-Gene

Paper: PMC3230530
